Paper: PMC5804041
Source: Rummagene, which extracts columns of genes from supplementary tables. Genes are given as human symbols even where the study used another organism, and not in the table's order.

Column: 12864_2018_4514_MOESM10_ESM.xlsx-Suppl_T12-Supplemental_Table_12_List_of_GO_terms_from_Cytoscape_of_genes_highly_correlated_with_top_PIF_and_RIF_genes_and_miRNAs
Caption: groups of animals, based on differences in gene expression (Additional file 9: Tables S9, S**10**)  Gene ontology (GO) enrichment analysis by Cytoscape of genes highly correlated with top PIF and RIF genes and miRNAs. The table contains gene symbol and ENSEMBL of each top gene, gene ontology term ID, p-value and adjusted p-value of GO enrichments, the description of each GO term and the genes present in each enriched biological process. (XLSX 76 kb)
Genes (7): GAPDH, ATP2A1, ALDOA, ID1, PKM, ENO3, PYGM

Column: 12864_2018_4514_MOESM8_ESM.xlsx-Suppl_T7-Supplemental_Table_7_List_of_GO_terms_from_Cytoscape_of_genes_highly_correlated_with_top_negative_DH_genes
Caption: and identify enriched GO terms (Additional file 7: Tables S5 and S6, Additional file **8**)  Gene ontology (GO) enrichment analysis by Cytoscape of genes significantly correlated with differentially hubbed (DH) genes: negative DH genes (Table S7) and positive DH genes (Table S8). The table contains gene symbol and ENSEMBL of each DH gene, gene ontology term ID, p-value and adjusted p-value of GO enrichments, the description of each GO term and the genes present in each enriched biological process. (XLSX 45 kb)
Genes (9): CYP27C1, BPGM, FTH1, H2BC5, C4BPA, C2CD4A, SDHAF4, ID1, PKIG

Column: 12864_2018_4514_MOESM8_ESM.xlsx-Suppl_T8-Supplemental_Table_8_List_of_GO_terms_from_Cytoscape_of_genes_highly_correlated_with_top_positive_DH_genes
Genes (11): NSA2, EIF2B2, FBXO17, HCCS, ABHD11, ID1, AMDHD2, MRPS2, TYW3, ATG3, NSUN5

Column: 12864_2018_4514_MOESM3_ESM.xlsx-Suppl_T3-Supplemental_Table_3_List_of_canonical_pathways_from_target_of_DE_miRNAs; 12864_2018_4514_MOESM3_ESM.xlsx-Suppl_T3-Unnamed_2
Caption: genes by IPA showed networks and canonical pathways related to fatty acid metabolism (Table **3**)  List of most relevant canonical pathways enriched by IPA using the miRNA’s target genes list. The table contains the name of pathway and the target genes that are present in each pathway. (XLSX 19 kb)
Genes (74): PRKCB, IL1RAPL2, SMAD2, ADCY1, RBBP4, SIN3A, TGFBR3, SAP30L, NCOA3, ACVR1B, ACVR1C, STAT5B, ACVR2B, SMO, SENP2, EZH2, FGFR3, SMAD3, HDAC11, GHR, GPD2, IL18RAP, IL36A, PLIN1, MAPK1, NCOR1, PPARA, FGFR2, ADIPOR2, GOT2, HDAC3, ACVR2A, FZD5, ADCY9, FZD8, PDGFB, MED1, TCF7, FGF1, MEF2C, PRKAG2, TP53, BMPR1A, KRAS, IKBKE, PDGFRA, HDAC7, ATG7, BMPR2, SMAD4, HRAS, CHUK, MAP3K7, PRKAB2, TGFBR1, PTGS2, FZD4, HDAC8, NRAS, PPARGC1A, PRKAA2, FZD1, TRAF6, MAP4K4, INSR, IL1RAP, NCOA1, TNFRSF1B, IL18, PLCB2, KLF5, IL36R, IL1R1, STAT5A
